Paper: PMC4869301
Gene lists read by software from the paper's tables and supplementary files (Rummagene). Names were converted to human gene symbols, whatever the organism studied; row order is not kept.

Column: 12864_2016_2713_MOESM3_ESM.xlsx-WikiPathways_2015_Cluster2-Genes
Genes (5): SULT1A1 CDKN1A ADIPOR2 SLC2A1 PNPLA2
